Paper: PMC6789028
Gene lists read by software from the paper's tables and supplementary files (Rummagene). Names were converted to human gene symbols, whatever the organism studied; row order is not kept.

Column: 41598_2019_50864_MOESM1_ESM.docx-2-Gene
Caption: and monocyte populations of healthy donors was investigated using high-depth ribodepleted RNA-seq data of **1**  Supplementary Results
Genes (20): AFF2, AFF3, B2M, BCL2, CSF2RA, FBXW7, GAPDH, GRHPR, HIPK3, HPRT1, IKZF1, IL4R, PAX5, SETBP1, SETD3, TNIK, TXK, ZCCHC7, ZFY, ZNF609

Column: 41598_2019_50864_MOESM1_ESM.docx-3-Gene_name
Caption: and monocyte populations of healthy donors was investigated using high-depth ribodepleted RNA-seq data of **1**  Supplementary Results
Genes (10): ADAM22, AFF2, CENPI, DNAJC6, MYBL2, NBPF10, NEIL3, RGPD3, SLC14A2, SLC8A1

Column: 41598_2019_50864_MOESM4_ESM.xlsx-ST6-Unnamed_2
Caption: T-cells, respectively, which is in accordance with previous observations on a smaller set of circRNAs1**7**  Supplementary Table 7
Genes (410): AAGAB, AATF, ABCC1, ABHD2, ADAM22, ADD1, ADK, AFF1, AFF3, AGFG1, AGGF1, AGPAT5, AGTPBP1, AHNAK, AKAP7, ALAS1, ANO5, APIP, APLF, APOOL, ARFGEF1, ARHGAP12, ARHGAP26, ARHGEF19, ARPC2, ASCC3, ATAD2B, ATF7IP, ATF7IP2, ATM, ATP11B, ATP23, ATP2B1, ATP6V0A1, ATRX, BACH1, BARD1, BBS9, BIN2, BLTP3B, BNIP2, BPTF, BRCA1, BRIP1, BRWD1, BRWD3, C12orf42, C2orf42, CACNA1D, CAMSAP1, CANX, CAPRIN1, CAPZA1, CCDC126, CCDC9, CCDC91, CCSER2, CCZ1, CCZ1B, CD244, CD99, CD99L2, CDC42, CDK17, CDK8, CDKAL1, CENPI, CEP70, CEP85L, CEPT1, CHMP5, CHST15, CLNS1A, CLPX, CMTM3, CNOT11, CNTRL, CORO1C, CPSF6, CTC1, CTPS1, CTSS, CUX1, DAZL, DBNL, DCUN1D4, DDI2, DEF6, DENND4A, DEPDC1B, DGKD, DHTKD1, DIAPH1, DICER1, DMXL1, DNA2, DNAH14, DOCK11, DYNC2I1, ECE1, ECSIT, EHMT1, EIF3H, EIF4G3, ELF1, ELF2, ELK4, ELMOD3, EMB, EML5, EPS15, EPSTI1, ERBIN, ETS1, EXOSC1, FAM114A2, FAM120A, FAM13B, FANCL, FBXL5, FBXO25, FBXW7, FCHO2, FKBP3, FKBP5, FNDC3B, FOXN2, FOXP1, G3BP2, GATAD2A, GFM2, GIT2, GLB1, GMEB1, GOLGA4, GOLM2, GPBP1L1, GPN3, GRHPR, GTF2E1, GTF2H2, GTF3A, HADHB, HAUS1, HAUS6, HBS1L, HDAC9, HEXB, HIBADH, HNRNPM, IFNAR1, IKZF1, IMMT, IQGAP1, IRAK3, ITGAM, KANSL1, KANSL1L, KDM1B, KDM4B, KIF11, KIF20B, KIF3B, KLHL8, KNL1, KPNA5, KRABD5, L3MBTL3, LARP4, LEPROTL1, LMBR1, LONP2, LPGAT1, LRRK1, LYST, LZIC, MAN1A2, MANBA, MAP2K4, MAPK8, MARCHF6, MARCHF7, MASTL, MBD2, MBNL1, MBOAT2, MCCC1, MCTP1, MCU, MED13, MED13L, MESD, METTL25, METTL9, MFN2, MGAT5, MGRN1, MIB1, MIER1, MINDY3, MTHFD2L, MYBL2, MYCBP2, MYO1F, N4BP2L2, NACC2, NBPF11, NCOA3, NDUFA10, NEMF, NFAT5, NFATC2, NOC3L, NOLC1, NSMAF, NUDC, NUMB, NUP205, NVL, ORC4, OXCT1, OXNAD1, PARN, PARP14, PATL1, PCMTD1, PDIA3, PDIA4, PDS5B, PHACTR4, PHC3, PHF20, PHF21A, PHKB, PICALM, PIP4P2, PITPNA, PLAA, PLEK, PNN, PPIP5K2, PPM1A, PPP4R1, PPP4R3B, PPP6R2, PRDM2, PRKACB, PRUNE1, PSEN1, PSME3, PTGES3, PTK2, PTTG1IP, QSER1, QSOX2, R3HDM1, RAB3D, RAB3IP, RAB6A, RAD54L2, RALBP1, RALGPS2, RAP1B, RASGRP3, RASSF3, RBL1, RBM23, RBM39, RCAN3, RCL1, REL, REPS1, REV3L, RHEB, RHOT1, RICTOR, RIPK1, RNF19B, RPL14, RPS6KC1, RSF1, RSL1D1, RYK, SAMHD1, SCAF11, SCAI, SCFD1, SCLT1, SCNM1, SDCCAG8, SDF4, SEC63, SERGEF, SETD2, SETX, SFMBT2, SFSWAP, SHOC2, SIMC1, SIPA1L1, SIRT5, SLAIN2, SLC38A9, SLC7A6, SLC7A7, SLC8A1, SLCO4C1, SLCO5A1, SMAP2, SMARCA5, SMARCC1, SMC1A, SMIM14, SNRK, SNX20, SNX27, SNX6, SP100, SPAST, SPATA6, SPECC1, SPG21, SPIDR, SPPL3, SRFBP1, SRPK2, ST3GAL5, ST6GAL1, STAM, STAM2, STIL, STK3, STK38, STK4, STK40, STX5, STX6, SUCLG2, TANK, TBC1D12, TBC1D22A, TBCEL, TCEANC, TCP1, TDRD3, TET2, TFEC, TIMMDC1, TLR6, TMED2, TMEM164, TMEM38B, TMEM71, TMEM87B, TMTC2, TNPO1, TPM3, TRA2B, TRIM38, TRIP12, TRMT11, TRPM7, TSLIG1, TUBGCP3, TUT4, UBAC2, UBAP2, UBE2D2, UBE2K, UBE2R2, UBE4B, UBR2, UBR5, UBXN7, UIMC1, UPF2, USP33, USP4, USP8, UTRN, VAPB, VMP1, VPS13B, VPS37A, VPS50, VRK1, VWA8, WASHC4, WDR33, WDR37, WDR7, WDR86, XPO1, XYLT1, YPEL2, YWHAE, YY1AP1, ZC3H6, ZDBF2, ZDHHC20, ZDHHC21, ZFAND6, ZFY, ZMYM2, ZMYM4, ZNF124, ZNF766, ZNF780B, ZNF81, ZNF91

Column: 41598_2019_50864_MOESM4_ESM.xlsx-ST6-Unnamed_3
Caption: T-cells, respectively, which is in accordance with previous observations on a smaller set of circRNAs1**7**  Supplementary Table 7
Genes (410): AAGAB, AATF, ABCC1, ABHD2, ADAM22, ADD1, ADK, AFF1, AFF3, AGFG1, AGGF1, AGPAT5, AGTPBP1, AHNAK, AKAP7, ALAS1, ANO5, APIP, APLF, APOOL, ARFGEF1, ARHGAP12, ARHGAP26, ARHGEF19, ARPC2, ASCC3, ATAD2B, ATF7IP, ATF7IP2, ATM, ATP11B, ATP23, ATP2B1, ATP6V0A1, ATRX, BACH1, BARD1, BBS9, BIN2, BLTP3B, BNIP2, BPTF, BRCA1, BRIP1, BRWD1, BRWD3, C12orf42, C2orf42, CACNA1D, CAMSAP1, CANX, CAPRIN1, CAPZA1, CCDC126, CCDC9, CCDC91, CCSER2, CCZ1, CCZ1B, CD244, CD99, CD99L2, CDC42, CDK17, CDK8, CDKAL1, CENPI, CEP70, CEP85L, CEPT1, CHMP5, CHST15, CLNS1A, CLPX, CMTM3, CNOT11, CNTRL, CORO1C, CPSF6, CTC1, CTPS1, CTSS, CUX1, DAZL, DBNL, DCUN1D4, DDI2, DEF6, DENND4A, DEPDC1B, DGKD, DHTKD1, DIAPH1, DICER1, DMXL1, DNA2, DNAH14, DOCK11, DYNC2I1, ECE1, ECSIT, EHMT1, EIF3H, EIF4G3, ELF1, ELF2, ELK4, ELMOD3, EMB, EML5, EPS15, EPSTI1, ERBIN, ETS1, EXOSC1, FAM114A2, FAM120A, FAM13B, FANCL, FBXL5, FBXO25, FBXW7, FCHO2, FKBP3, FKBP5, FNDC3B, FOXN2, FOXP1, G3BP2, GATAD2A, GFM2, GIT2, GLB1, GMEB1, GOLGA4, GOLM2, GPBP1L1, GPN3, GRHPR, GTF2E1, GTF2H2, GTF3A, HADHB, HAUS1, HAUS6, HBS1L, HDAC9, HEXB, HIBADH, HNRNPM, IFNAR1, IKZF1, IMMT, IQGAP1, IRAK3, ITGAM, KANSL1, KANSL1L, KDM1B, KDM4B, KIF11, KIF20B, KIF3B, KLHL8, KNL1, KPNA5, KRABD5, L3MBTL3, LARP4, LEPROTL1, LMBR1, LONP2, LPGAT1, LRRK1, LYST, LZIC, MAN1A2, MANBA, MAP2K4, MAPK8, MARCHF6, MARCHF7, MASTL, MBD2, MBNL1, MBOAT2, MCCC1, MCTP1, MCU, MED13, MED13L, MESD, METTL25, METTL9, MFN2, MGAT5, MGRN1, MIB1, MIER1, MINDY3, MTHFD2L, MYBL2, MYCBP2, MYO1F, N4BP2L2, NACC2, NBPF11, NCOA3, NDUFA10, NEMF, NFAT5, NFATC2, NOC3L, NOLC1, NSMAF, NUDC, NUMB, NUP205, NVL, ORC4, OXCT1, OXNAD1, PALS2, PARN, PARP14, PATL1, PCMTD1, PDIA3, PDIA4, PDS5B, PHACTR4, PHC3, PHF20, PHF21A, PHKB, PICALM, PIP4P2, PITPNA, PLAA, PLEK, PNN, PPIP5K2, PPM1A, PPP4R1, PPP4R3B, PPP6R2, PRDM2, PRKACB, PRUNE1, PSEN1, PSME3, PTGES3, PTK2, PTTG1IP, QSER1, QSOX2, R3HDM1, RAB3D, RAB3IP, RAB6A, RAD54L2, RALBP1, RALGPS2, RAP1B, RASGRP3, RASSF3, RBL1, RBM23, RBM39, RCAN3, RCL1, REL, REPS1, REV3L, RHEB, RHOT1, RICTOR, RIPK1, RNF19B, RPL14, RPS6KC1, RSF1, RSL1D1, RYK, SAMHD1, SCAF11, SCAI, SCFD1, SCLT1, SDCCAG8, SDF4, SEC63, SERGEF, SETD2, SETX, SFMBT2, SFSWAP, SHOC2, SIMC1, SIPA1L1, SIRT5, SLAIN2, SLC38A9, SLC7A6, SLC7A7, SLC8A1, SLCO4C1, SLCO5A1, SMAP2, SMARCA5, SMARCC1, SMC1A, SMIM14, SNRK, SNX20, SNX27, SNX6, SP100, SPAST, SPATA6, SPECC1, SPG21, SPIDR, SPPL3, SRFBP1, SRPK2, ST3GAL5, ST6GAL1, STAM, STAM2, STIL, STK3, STK38, STK4, STK40, STX5, STX6, SUCLG2, TANK, TBC1D12, TBC1D22A, TBCEL, TCEANC, TCP1, TDRD3, TET2, TFEC, TIMMDC1, TLR6, TMED2, TMEM164, TMEM38B, TMEM71, TMEM87B, TMTC2, TNPO1, TPM3, TRA2B, TRIM38, TRIP12, TRMT11, TRPM7, TSLIG1, TUBGCP3, TUT4, UBAC2, UBAP2, UBE2D2, UBE2K, UBE2R2, UBE4B, UBR2, UBR5, UBXN7, UIMC1, UPF2, USP33, USP4, USP8, UTRN, VAPB, VMP1, VPS13B, VPS37A, VPS50, VRK1, VWA8, WASHC4, WDR33, WDR37, WDR7, WDR86, XPO1, XYLT1, YPEL2, YWHAE, YY1AP1, ZC3H6, ZDBF2, ZDHHC20, ZDHHC21, ZFAND6, ZFY, ZMYM2, ZMYM4, ZNF124, ZNF766, ZNF780B, ZNF81, ZNF91

Column: 41598_2019_50864_MOESM3_ESM.xlsx-ST5-Unnamed_2
Caption: populations identified overall 1,369 significantly differentially expressed circRNAs (DECs) between cell types (Supplementary Table **5**)  Supplementary Table 5
Genes (652): AAK1, ABCB4, ABCC1, ABHD3, ABR, ACADM, ACBD6, ACTR2, ACYP2, ADAM10, ADAM19, ADAMTS6, ADARB1, ADCY7, ADGRD1, ADK, AFF2, AFF3, AFF4, AGFG1, AGGF1, AGO4, AGTPBP1, AKAP13, AKT3, ALAS1, ANKAR, ANO5, AOAH, AP3B1, APAF1, APBA2, APLP2, ARB2A, ARHGAP10, ARHGAP17, ARHGAP26, ARHGAP5, ARID1B, ARID4A, ASAP1, ASXL1, ATAD2B, ATG7, ATM, ATP13A3, ATP2B1, ATP6V0A1, ATP8A1, ATP8B4, ATXN1, ATXN10, ATXN2, AURKA, BACH1, BACH2, BANK1, BANP, BAZ1B, BAZ2B, BCL11B, BCL2, BLTP3B, BMP2K, BNIP2, BPTF, BRCA1, BRD1, BRIP1, BRWD1, BTLA, C12orf42, CACNA1D, CAMK2D, CANX, CARD6, CASP8AP2, CBFA2T2, CBLB, CCDC126, CCDC50, CCDC66, CCDC7, CCDC88A, CCDC88C, CCDC91, CCNYL1, CCSER2, CCZ1, CCZ1B, CD226, CD244, CD36, CD40, CD46, CD53, CDC123, CDC14A, CDC42SE2, CDK14, CDK8, CDYL2, CEP192, CEP85L, CEP89, CHD7, CHMP5, CHST15, CIITA, CIRBP, CLEC17A, CLEC2D, CLIP1, CLK1, CLPX, CNOT1, CNOT6L, CNOT9, CNTLN, COBLL1, COG2, COLGALT1, COP1, CORO1C, CPED1, CPSF6, CPVL, CRLF3, CSF2RA, CSGALNACT2, CSNK1G3, CTDP1, CTNNB1, CTSS, CUX1, CYBB, DAGLB, DCP2, DDI2, DDX21, DEF6, DENND10, DENND1A, DENND1B, DENND4A, DENND5B, DGKD, DGKE, DHTKD1, DICER1, DMXL2, DNA2, DNAH14, DNAI4, DNAJC3, DOCK11, DOCK5, DOP1B, DPYD, DROSHA, DUSP16, EAF2, EBF1, ECPAS, EFCAB13, EHMT1, EIF3H, EIF4E3, EIF4G3, ELF2, EMB, EMILIN2, EML4, EML5, EPB41, EPB41L5, EPS15, EPSTI1, ERBIN, ERCC6L2, ESYT2, ETFA, ETS1, ETV6, EVI5, EXOC6, EXOC6B, EXOSC1, EZH1, FAM114A2, FAM13B, FAM169A, FANCL, FARP2, FBXL5, FBXW4, FBXW7, FCHSD2, FGD4, FGD6, FKBP5, FLT3, FNDC3B, FOXN3, FOXP1, FRA10AC1, FRY, FUT8, FYB1, GABPB1, GANAB, GDI2, GLCE, GLS, GNAI2, GNAQ, GNAS, GNB4, GNG7, GON4L, GPATCH1, GPBP1, GPBP1L1, GPR137B, GPR155, GRK3, GSAP, GSPT1, GTF2IRD2B, HABP4, HDAC9, HEATR5B, HELQ, HERC4, HERC6, HIPK3, HLA-E, HNRNPM, HOMER1, HOOK3, HSPA4, HUWE1, HYCC1, ICE2, IFNGR2, IKZF1, IL13RA1, IL27RA, IL4R, INTS2, IQGAP1, IRAG2, IRAK3, ITGAM, ITGAX, ITK, JAK2, KANSL1L, KAT2B, KATNA1, KCMF1, KCNQ1, KDM1B, KHDRBS2, KIF11, KIF3B, KLHDC10, KMT2C, KMT2E, KNL1, KPNA5, KRABD5, KRIT1, L3MBTL4, LARGE1, LARP4, LAT2, LCK, LCLAT1, LCORL, LEF1, LEPROTL1, LFNG, LMBRD1, LMNB1, LPAR1, LPGAT1, LRBA, LRCH3, LRRK1, LRRK2, LYN, LYPLAL1, LYST, LZIC, MAML3, MANBA, MAP2K5, MAP3K8, MAP4K5, MAPK8, MAPKAP1, MARCHF7, MBNL1, MBP, MCCC1, MCL1, MCTP1, MCTP2, MED1, MEF2A, METRNL, METTL9, MFSD8, MGAT4A, MGAT5, MIB1, MINDY3, MIS18BP1, MLLT3, MOB1A, MPP7, MRE11, MSH3, MTA3, MTDH, MTM1, MTMR1, MYBL1, MYCBP2, MYO1E, MYO1F, MYOF, NAA25, NACC2, NAP1L4, NBPF14, NCF1, NCOA4, NCOR2, NEDD9, NEK1, NEK6, NEK7, NELL2, NF1, NFAM1, NFE2L2, NFKB1, NIBAN3, NIN, NLRC4, NLRP12, NUDC, NUMB, NUP88, OAT, ORC4, OSBPL10, OSBPL1A, OXNAD1, PADI4, PAG1, PAK1, PAPOLA, PARN, PARP15, PARP8, PAX5, PCED1B, PCMTD1, PCNX2, PDCD4, PDE3B, PDE4D, PDS5B, PEAK1, PECAM1, PFKFB3, PHC3, PHF20, PHF8, PHTF2, PICALM, PKN1, PLBD1, PLCG2, PLD1, PLEK, PLEKHM1, PNN, POM121, POMT1, POU2F2, PPIL4, PPP2R5C, PPP3CC, PPP5C, PPP6R3, PRDM2, PRKCA, PRKCB, PRKCE, PRKCH, PRR5L, PRUNE1, PSEN1, PSME4, PTBP3, PTEN, PTK2, PTPN12, PTPN22, PTPN4, PTPRC, QSER1, R3HDM1, R3HDM2, RAB11FIP1, RAB1A, RAB3D, RABEP1, RABGAP1, RABGAP1L, RAD23B, RAD54L2, RALBP1, RALGAPA1, RALGPS2, RASA3, RASGEF1B, RASGRP1, RASSF3, RBBP8, RBM23, RCAN3, RCL1, REL, RELL1, REPS1, RERE, REV1, RGS10, RIPOR2, RNASEH2B, RNF149, RNF213, ROCK1, RPAP2, RRAS2, RREB1, RSF1, RTN1, RUBCNL, RUFY1, RUFY2, RUSC2, RXRA, RYK, SAMD3, SAMHD1, SARAF, SATB1, SCAF8, SCLT1, SCMH1, SDCCAG8, SDF4, SEC31A, SEC63, SECISBP2L, SEL1L3, SEMA3C, SEMA4B, SENP6, SEPTIN7, SERGEF, SERINC5, SESTD1, SETBP1, SETD2, SETD3, SFMBT2, SGMS1, SGTB, SH3GLB1, SHISAL2A, SHOC2, SIPA1L1, SIRT5, SKA3, SKAP1, SKAP2, SLC11A1, SLC25A16, SLC38A1, SLC39A10, SLC6A6, SLC7A7, SLC8A1, SLC9A7, SLCO5A1, SLF2, SMARCA5, SMARCC1, SMC1A, SNRK, SNX1, SNX11, SNX2, SNX25, SNX27, SOS2, SP1, SP140, SP3, SPECC1, SPG11, SPI1, SPIDR, SPPL3, STAG1, STAP1, STAT4, STIL, STK17A, STK3, STK38, STK39, STK4, STK40, STRBP, SUCLG2, SULF2, SUMF1, SUSD1, SUZ12, SWAP70, SYNE2, SYTL3, TAF4B, TASOR, TBC1D12, TBC1D14, TBC1D22A, TBCEL, TBCK, TC2N, TCEANC, TDRD3, TENT2, TERF2, TET2, TEX9, TFDP2, TFEC, THEMIS, TIAM2, TLK1, TLR5, TMEM131, TMEM138, TMEM156, TMEM165, TMEM245, TMEM268, TMEM71, TMOD2, TMTC1, TMTC2, TNIK, TOP6BL, TPK1, TRABD2A, TRAF5, TRAPPC11, TRAPPC6B, TRIM33, TRIP11, TRMT2B, TRPS1, TSLIG1, TTC1, TUBGCP3, TUT4, TUT7, TXK, TXNDC16, TYW1B, UBA2, UBAC2, UBAP2L, UBE2K, UBQLN1, UBR5, UBXN7, UGGT2, URI1, USP13, USP3, USP33, USP48, USP6NL, UTP18, UTRN, UVRAG, VAPB, VCAN, VIRMA, VMP1, VPS13A, VPS13C, VPS50, VRK2, WAC, WASHC3, WASHC4, WDFY3, WDR20, WDR37, WDR49, WDR7, WSB1, XPO1, XPO5, YY1AP1, ZBTB44, ZBTB46, ZC3H7A, ZCCHC7, ZDBF2, ZDHHC20, ZDHHC21, ZDHHC3, ZDHHC7, ZEB1, ZNF124, ZNF207, ZNF236, ZNF277, ZNF430, ZNF483, ZNF569, ZNF608, ZNF609, ZNF638, ZNF680, ZNF706, ZNF707, ZNF766, ZNF780B, ZNF91

Column: 41598_2019_50864_MOESM3_ESM.xlsx-ST5-Unnamed_3
Caption: populations identified overall 1,369 significantly differentially expressed circRNAs (DECs) between cell types (Supplementary Table **5**)  Supplementary Table 5
Genes (653): AAK1, ABCB4, ABCC1, ABHD3, ABR, ACADM, ACBD6, ACTR2, ACYP2, ADAM10, ADAM19, ADAMTS6, ADARB1, ADCY7, ADGRD1, ADK, AFF2, AFF3, AFF4, AGFG1, AGGF1, AGO4, AGTPBP1, AKAP13, AKT3, ALAS1, ANKAR, ANO5, AOAH, AP3B1, APAF1, APBA2, APLP2, ARB2A, ARHGAP10, ARHGAP17, ARHGAP26, ARHGAP5, ARID1B, ARID4A, ASAP1, ASXL1, ATAD2B, ATG7, ATM, ATP13A3, ATP2B1, ATP6V0A1, ATP8A1, ATP8B4, ATXN1, ATXN10, ATXN2, AURKA, BACH1, BACH2, BANK1, BANP, BAZ1B, BAZ2B, BCL11B, BCL2, BLTP3B, BMP2K, BNIP2, BPTF, BRCA1, BRD1, BRIP1, BRWD1, BTLA, C12orf42, CACNA1D, CAMK2D, CANX, CARD6, CASP8AP2, CBFA2T2, CBLB, CCDC126, CCDC50, CCDC66, CCDC7, CCDC88A, CCDC88C, CCDC91, CCNYL1, CCSER2, CCZ1, CCZ1B, CD226, CD244, CD36, CD40, CD46, CD53, CDC123, CDC14A, CDC42SE2, CDK14, CDK8, CDYL2, CEP192, CEP85L, CEP89, CHD7, CHMP5, CHST15, CIITA, CIRBP, CLEC17A, CLEC2D, CLIP1, CLK1, CLPX, CNOT1, CNOT6L, CNOT9, CNTLN, COBLL1, COG2, COLGALT1, COP1, CORO1C, CPED1, CPSF6, CPVL, CRLF3, CSF2RA, CSGALNACT2, CSNK1G3, CTDP1, CTNNB1, CTSS, CUX1, CYBB, DAGLB, DCP2, DDI2, DDX21, DEF6, DENND10, DENND1A, DENND1B, DENND4A, DENND5B, DGKD, DGKE, DHTKD1, DICER1, DMXL2, DNA2, DNAH14, DNAI4, DNAJC3, DOCK11, DOCK5, DOP1B, DPYD, DROSHA, DUSP16, EAF2, EBF1, ECPAS, EFCAB13, EHMT1, EIF3H, EIF4E3, EIF4G3, ELF2, EMB, EMILIN2, EML4, EML5, EPB41, EPB41L5, EPS15, EPSTI1, ERBIN, ERCC6L2, ESYT2, ETFA, ETS1, ETV6, EVI5, EXOC6, EXOC6B, EXOSC1, EZH1, FAM114A2, FAM13B, FAM169A, FANCL, FARP2, FBXL5, FBXW4, FBXW7, FCHSD2, FGD4, FGD6, FKBP5, FLT3, FNDC3B, FOXN3, FOXP1, FRA10AC1, FRY, FUT8, FYB1, GABPB1, GANAB, GDI2, GLCE, GLS, GNAI2, GNAQ, GNAS, GNB4, GNG7, GON4L, GPATCH1, GPBP1, GPBP1L1, GPR137B, GPR155, GRK3, GSAP, GSPT1, GTF2IRD2B, HABP4, HDAC9, HEATR5B, HELQ, HERC4, HERC6, HIPK3, HLA-E, HNRNPM, HOMER1, HOOK3, HSPA4, HUWE1, HYCC1, ICE2, IFNGR2, IKZF1, IL13RA1, IL27RA, IL4R, INTS2, IQGAP1, IRAG2, IRAK3, ITGAM, ITGAX, ITK, JAK2, KANSL1L, KAT2B, KATNA1, KCMF1, KCNQ1, KDM1B, KHDRBS2, KIF11, KIF3B, KLHDC10, KMT2C, KMT2E, KNL1, KPNA5, KRABD5, KRIT1, L3MBTL4, LARGE1, LARP4, LAT2, LCK, LCLAT1, LCORL, LEF1, LEPROTL1, LFNG, LMBRD1, LMNB1, LPAR1, LPGAT1, LRBA, LRCH3, LRRK1, LRRK2, LYN, LYPLAL1, LYST, LZIC, MAML3, MANBA, MAP2K5, MAP3K8, MAP4K5, MAPK8, MAPKAP1, MARCHF7, MBNL1, MBP, MCCC1, MCL1, MCTP1, MCTP2, MED1, MEF2A, METRNL, METTL9, MFSD8, MGAT4A, MGAT5, MIB1, MINDY3, MIS18BP1, MLLT3, MOB1A, MPP7, MRE11, MSH3, MTA3, MTDH, MTM1, MTMR1, MYBL1, MYCBP2, MYO1E, MYO1F, MYOF, NAA25, NACC2, NAP1L4, NBPF14, NCF1, NCOA4, NCOR2, NEDD9, NEK1, NEK6, NEK7, NELL2, NF1, NFAM1, NFE2L2, NFKB1, NIBAN3, NIN, NLRC4, NLRP12, NUDC, NUMB, NUP88, OAT, ORC4, OSBPL10, OSBPL1A, OXNAD1, PADI4, PAG1, PAK1, PALS2, PAPOLA, PARN, PARP15, PARP8, PAX5, PCED1B, PCMTD1, PCNX2, PDCD4, PDE3B, PDE4D, PDS5B, PEAK1, PECAM1, PFKFB3, PHC3, PHF20, PHF8, PHTF2, PICALM, PKN1, PLBD1, PLCG2, PLD1, PLEK, PLEKHM1, PNN, POM121, POMT1, POU2F2, PPIL4, PPP2R5C, PPP3CC, PPP5C, PPP6R3, PRDM2, PRKCA, PRKCB, PRKCE, PRKCH, PRR5L, PRUNE1, PSEN1, PSME4, PTBP3, PTEN, PTK2, PTPN12, PTPN22, PTPN4, PTPRC, QSER1, R3HDM1, R3HDM2, RAB11FIP1, RAB1A, RAB3D, RABEP1, RABGAP1, RABGAP1L, RAD23B, RAD54L2, RALBP1, RALGAPA1, RALGPS2, RASA3, RASGEF1B, RASGRP1, RASSF3, RBBP8, RBM23, RCAN3, RCL1, REL, RELL1, REPS1, RERE, REV1, RGS10, RIPOR2, RNASEH2B, RNF149, RNF213, ROCK1, RPAP2, RRAS2, RREB1, RSF1, RTN1, RUBCNL, RUFY1, RUFY2, RUSC2, RXRA, RYK, SAMD3, SAMHD1, SARAF, SATB1, SCAF8, SCLT1, SCMH1, SDCCAG8, SDF4, SEC31A, SEC63, SECISBP2L, SEL1L3, SEMA3C, SEMA4B, SENP6, SEPTIN7, SERGEF, SERINC5, SESTD1, SETBP1, SETD2, SETD3, SFMBT2, SGMS1, SGTB, SH3GLB1, SHISAL2A, SHOC2, SIPA1L1, SIRT5, SKA3, SKAP1, SKAP2, SLC11A1, SLC25A16, SLC38A1, SLC39A10, SLC6A6, SLC7A7, SLC8A1, SLC9A7, SLCO5A1, SLF2, SMARCA5, SMARCC1, SMC1A, SNRK, SNX1, SNX11, SNX2, SNX25, SNX27, SOS2, SP1, SP140, SP3, SPECC1, SPG11, SPI1, SPIDR, SPPL3, STAG1, STAP1, STAT4, STIL, STK17A, STK3, STK38, STK39, STK4, STK40, STRBP, SUCLG2, SULF2, SUMF1, SUSD1, SUZ12, SWAP70, SYNE2, SYTL3, TAF4B, TASOR, TBC1D12, TBC1D14, TBC1D22A, TBCEL, TBCK, TC2N, TCEANC, TDRD3, TENT2, TERF2, TET2, TEX9, TFDP2, TFEC, THEMIS, TIAM2, TLK1, TLR5, TMEM131, TMEM138, TMEM156, TMEM165, TMEM245, TMEM268, TMEM71, TMOD2, TMTC1, TMTC2, TNIK, TOP6BL, TPK1, TRABD2A, TRAF5, TRAPPC11, TRAPPC6B, TRIM33, TRIP11, TRMT2B, TRPS1, TSLIG1, TTC1, TUBGCP3, TUT4, TUT7, TXK, TXNDC16, TYW1B, UBA2, UBAC2, UBAP2L, UBE2K, UBQLN1, UBR5, UBXN7, UGGT2, URI1, USP13, USP3, USP33, USP48, USP6NL, UTP18, UTRN, UVRAG, VAPB, VCAN, VIRMA, VMP1, VPS13A, VPS13C, VPS50, VRK2, WAC, WASHC3, WASHC4, WDFY3, WDR20, WDR37, WDR49, WDR7, WSB1, XPO1, XPO5, YY1AP1, ZBTB44, ZBTB46, ZC3H7A, ZCCHC7, ZDBF2, ZDHHC20, ZDHHC21, ZDHHC3, ZDHHC7, ZEB1, ZNF124, ZNF207, ZNF236, ZNF277, ZNF430, ZNF483, ZNF569, ZNF608, ZNF609, ZNF638, ZNF680, ZNF706, ZNF707, ZNF766, ZNF780B, ZNF91
